Source: Rummagene, which extracts columns of genes from supplementary tables. Genes are given as human symbols even where the study used another organism, and not in the table's order.

Genes (187): TNC, FBLN2, VCAN, CTSG, DSPP, PTPRN2, PGLYRP1, CSF3R, IL18RAP, F13A1, NFKBIA, EPX, IL1R2, IL1RN, RANGRF, TNF, TLR2, LCN2, GPI, GPR84, TREM1, CCL20, MYC, SLPI, CSF2, SOCS3, MYH6, ADAMTS4, IL10, HRNR, SCN2B, IL23A, ORM1, TNFAIP3, HMOX1, SLN, ATP11B, ADGRG3, CEBPD, IL13RA2, RNF125, DUSP16, FPR1, COL5A3, TCAP, IL19, RSAD2, NOS2, LOX, MYL3, RAB7A, DOK3, NCF4, LTF, TNFSF11, EREG, TLL1, C5AR2, CD14, CNTFR, ARG1, IRS2, MYL4, SCN4B, RAB44, ABCA13, IST1, NOS3, MCL1, ITGAM, ACP3, SELL, TBK1, CD80, HCK, PYGL, MUC13, GMFG, NFASC, MMP9, FGA, FGF7, ATP2B2, MPO, S100A9, DUSP5, FTH1, MMP10, ANXA1, CRISPLD2, KCNK3, COL7A1, PTX3, PLAUR, SERPINB12, S100A11, CXCR2, COL12A1, FGF12, COL11A1, FGF23, LRG1, IL1RAP, PKM, RNASEL, MAPK13, PDE1B, FPR2, S100A8, IL36R, IRAK2, TIMP1, FGG, IL7R, CAMK2A, CSF3, IER3, RAB37, CKAP4, MMP8, IL12A, IL17RA, CXCL10, SERPINB10, IL1A, MEFV, C5AR1, IL6, OSM, MUC15, ADAM8, MMP7, EGR1, TTN, TNNI3, CLEC4E, CD53, IL36A, MYL7, QSOX1, DUSP2, CACNG8, RASGRP4, MMP13, MYD88, ELANE, YPEL5, JUNB, PIM1, PRG2, IL1B, ADAMTS16, BCL2L1, SERPINE1, MGAM, SERPINB1, IRAK3, MT2A, SNAP25, CACNA2D3, TNFAIP6, NFKBIB, KCNK2, CSF1, KCNE2, HP, BMP7, FGF13, DUSP1, NLRP3, CD33, OLFM4, NCF2, IQGAP2, ITGB3, MMP12, CLEC4D, AMPD3, ATP6V0A4, MUC5B, ALOX5, CAMP, MMP25, IL11, DCN, OLR1, SCN7A
Column: Table_3.xls-Table_S3-Unnamed_2
Caption: the T863lo group compared to both the vehicle and T863hi group (Figure 3A and **Table S3**)  Click here for additional data file

Paper: PMC8479166
